Paper: PMC9036134 (part 23 of 32)
Gene lists read by software from the paper's tables and supplementary files (Rummagene). Names were converted to human gene symbols, whatever the organism studied; row order is not kept.

Column: mmc7.xlsx-TableS6-Unnamed_46
Caption: We performed MEGENA on the transcriptomic data corresponding to each sex (Tables S5 and **S6**)  Table S6. Male ferrets: MEGENA network module composition, related to Figure 4
Genes (16): ADGRG3, AK3, ALOX5, CAMP, CEBPE, CHIT1, DACH1, GPI, MYO5C, MYRIP, PPA2, PROM2, PYGL, RFLNB, RNPEP, VAT1

Column: mmc7.xlsx-TableS6-Unnamed_47
Caption: We performed MEGENA on the transcriptomic data corresponding to each sex (Tables S5 and **S6**)  Table S6. Male ferrets: MEGENA network module composition, related to Figure 4
Genes (26): ADSS2, ALG3, ARSK, ATP11B, C15orf61, C1orf198, CCDC125, CRBN, DHPS, FBXW7, GK5, IFI6, MEX3B, MLH3, NAT10, PHF20L1, PTH1R, RMDN1, SEC24B, SELENOP, SLC25A24, SLC36A4, SOS2, TUSC2, WHAMM, WWP1

Column: mmc7.xlsx-TableS6-Unnamed_48
Caption: We performed MEGENA on the transcriptomic data corresponding to each sex (Tables S5 and **S6**)  Table S6. Male ferrets: MEGENA network module composition, related to Figure 4
Genes (12): ACAA2, BDH1, CNGB1, DNAJC4, DPH1, ITFG1, NEK6, PLEKHH3, RAB7B, SAMSN1, TLR5, TSNAXIP1

Column: mmc7.xlsx-TableS6-Unnamed_49
Caption: We performed MEGENA on the transcriptomic data corresponding to each sex (Tables S5 and **S6**)  Table S6. Male ferrets: MEGENA network module composition, related to Figure 4
Genes (20): ANKRD45, AP5B1, BIRC5, CCDC83, CUEDC1, ENTPD1, FUBP1, GABBR1, GLT1D1, KCNK7, KIF1A, LRFN1, NCOR2, PHEX, PNPLA2, RNF144A, SPPL2B, TPMT, VPS28, ZUP1

Column: mmc7.xlsx-TableS6-Unnamed_50
Caption: We performed MEGENA on the transcriptomic data corresponding to each sex (Tables S5 and **S6**)  Table S6. Male ferrets: MEGENA network module composition, related to Figure 4
Genes (15): BCAR1, BMX, CDC42EP3, CPD, ERRFI1, FAM217B, LONP2, MINDY1, MPZL1, RNF216, SLC16A6, SNUPN, UBASH3B, UNC45B, USP3

Column: mmc7.xlsx-TableS6-Unnamed_51
Caption: We performed MEGENA on the transcriptomic data corresponding to each sex (Tables S5 and **S6**)  Table S6. Male ferrets: MEGENA network module composition, related to Figure 4
Genes (184): ACSL3, ACTR1B, ACVR2A, ADSL, AGFG1, AKIRIN2, ALKBH8, ANKRD50, ANTXR2, AP1G2, AQP9, ARG2, ARL8B, ATG9A, ATP6AP2, AZIN1, B3GALT2, BCAS3, BCL2L15, BLVRA, BTBD10, C1orf159, C7orf57, CACNA2D2, CCL21, CD300E, CD69, CD82, CDC73, CERS2, CERS5, CHRM3, CIDEB, CITED2, CLN6, COLEC11, CRKL, CYP4F22, CYTIP, DGUOK, DNAJC3, DPYD, EDEM1, EEIG2, EFCAB14, EIF2D, ELL2, ETS2, EVI2B, EXD3, FBP1, FBXO33, FBXO40, FBXW2, FBXW9, FOSL2, FTO, FXN, GBE1, GFER, GFM2, GLYCTK, GPAT4, GPR183, GSK3B, GSTZ1, GUCD1, IBA57, IFT38, IGF1R, IL18, IL18R1, IL18RAP, IL1RAP, IMPG2, IRAK3, IRAK4, ITFG2, ITGA3, JUN, KIF1B, KIF1C, KLHL2, KLHL26, KLHL5, KMO, LACTB, LARS2, LMF1, LRP11, LRRC27, LRRC56, LTBP3, MCEMP1, MCMBP, METTL9, MSL1, NAB2, NDFIP2, NIPSNAP3B, NSMF, NSUN4, OAZ2, OMA1, OMG, PCYOX1, PDHA1, PDK3, PERM1, PHKG1, PIK3IP1, PLCB1, POLR1G, POLR2C, PPARD, PPP4R1, PRKAG2, PRKAR1A, PROSER2, PRSS36, PSTK, RAB27A, RABEP1, RABGAP1, RABGEF1, RABIF, RASA2, RBBP8, RBM19, RBMS2, RCBTB2, RDH13, RHOB, RNF103, RNF135, RPL3L, RTL5, RTN3, RTP1, SCAMP5, SEC23B, SEC24D, SELE, SEMA4A, SGMS1, SIRAL2, SLA, SLC27A1, SLC43A2, SNAPC5, SPATA6, SPIDR, SRD5A3, SSR1, ST3GAL4, ST6GALNAC1, STEAP4, TBL3, TCAF1, TCEANC, TECPR2, THNSL2, TIMM44, TKTL1, TMED2, TMEM183A, TMLHE, TRAPPC5, TRPC4AP, TSPAN12, U2AF2, UBIAD1, UBR2, UIMC1, UTP15, WDR4, WTAP, XDH, ZFAND5, ZFP36L1, ZNF19, ZNF438, ZNF772, ZNF839

Column: mmc7.xlsx-TableS6-Unnamed_52
Caption: We performed MEGENA on the transcriptomic data corresponding to each sex (Tables S5 and **S6**)  Table S6. Male ferrets: MEGENA network module composition, related to Figure 4
Genes (470): ACOT9, ACOX3, ACSF3, ACTN4, ADAT3, ADGRE1, AFG3L2, AK9, AKNA, AKTIP, ALDH3A2, ALG8, AMHR2, AMPD3, ANKRD27, ANXA4, APEX1, AQP11, ARFGAP3, ARHGAP39, ARHGEF7, ARMC8, ARMCX2, ASAH1, ASCC1, ASPH, ATF6, ATOSB, ATP1A1, ATP7A, ATXN7L1, BASP1, BCL6, BIN2, BOP1, BPHL, BST1, BTBD8, C11orf24, C16orf54, C5AR1, CACNA2D4, CALML4, CAMK2B, CARNS1, CASP2, CC2D2A, CCDC191, CCDC57, CCR1, CEACAM18, CEBPB, CFAP73, CHST11, CLEC5A, CLN5, CLYBL, CMTM6, CNOT12, CNOT3, COA1, COMMD3, COPG1, COPS3, COQ10A, CPN1, CPNE8, CRTC3, CRYL1, CSF2RA, CSF2RB, CSTPP1, CTDSP2, CWC25, CXCR2, CYRIA, DBR1, DCAF5, DCBLD1, DCP2, DDA1, DDAH2, DDX1, DDX28, DESI1, DGAT1, DGAT2, DHDH, DHRS7B, DHX30, DHX34, DMRTC2, DNASE1L2, DNMBP, DPH5, DYNC1LI1, DYRK1B, EAF1, EBNA1BP2, EEFSEC, EGLN3, EIF4G3, ELL, ERAL1, ERI3, EXOSC10, FAF1, FAM110B, FAM117B, FAM161B, FAM185A, FBXL5, FBXW4, FCHO2, FGFRL1, FITM2, FLT3, FNDC3B, FOXRED1, FOXRED2, FTSJ1, FURIN, G3BP1, GADD45A, GAS7, GBGT1, GDF9, GLS2, GMIP, GNAT2, GOLGA7B, GPR137, GPR84, GPRASP1, GRAMD1A, GSK3A, GSKIP, GSR, HADH, HARS2, HBEGF, HBP1, HDAC3, HDAC4, HEXIM1, HGSNAT, HINT3, HIP1, HK3, HM13, HMGN4, HNRNPH2, HS1BP3, HSF1, IAH1, ICAM2, ID2, IFNAR1, IFNAR2, IFNGR2, IFT27, IFT43, IFT57, IL18BP, IL1A, IL36G, INPP4A, INPPL1, INTS15, INTS3, IPO11, IREB2, ITGAV, ITPK1, ITPRIPL2, IVD, JAGN1, JRKL, KBTBD12, KCNJ15, KCNJ2, KCTD21, KDM1A, KDM4A, KDM6B, KIN, KLF10, KMT5B, KRABD2, L3MBTL2, LAMB3, LARP4B, LAS1L, LASP1, LCP1, LDAF1, LFNG, LMNB2, LMTK2, LONRF3, LPCAT2, LRR1, LRRFIP1, LYPD4, LYSMD2, MAD1L1, MAD2L1BP, MAP2K4, MAP2K6, MARK2, MAST3, MAVS, MBP, MCAM, MECR, MED14, MEN1, METTL13, METTL18, METTL25B, MFAP3L, MIDN, MINDY2, MIPEP, MKNK1, MMAA, MMP25, MOGAT1, MRI1, MRM2, MRM3, MROH5, MRPL19, MRPL46, MTERF4, MTF1, MTREX, MTX1, MYADM, NAA20, NABP1, NAP1L4, NAPB, NASP, NCOA6, NDEL1, NDRG1, NEDD1, NEDD4L, NEDD9, NFKB1, NLGN3, NLRP12, NOD2, NOL10, NPRL2, NPTN, NRBP2, NUBPL, NUDT1, OGA, OPN3, OSCAR, P2RY13, P2RY2, PALM, PANK2, PARD6B, PARL, PCLO, PDCD6IP, PDZD8, PEAK3, PELI2, PGAP3, PGLYRP2, PIGV, PIK3CB, PIK3R5, PIP4P1, PLD1, PLEKHA3, PLEKHB2, PLEKHG2, PLEKHM1, PLEKHM2, PM20D1, PMM2, PNKP, POLG, POLR1A, PPFIBP2, PPM1M, PPP1R3B, PPP2R5C, PPP6R3, PRDM2, PREX1, PRKAB1, PRKCG, PRKCZ, PRMT1, PRPF19, PSMD10, PSTPIP2, PTAFR, PTGER4, PTPN1, PTPRA, PWP1, PYCR3, PYROXD1, RAB11FIP1, RAB1B, RAB34, RAB39A, RAB3D, RABGGTA, RAF1, RAP2C, RARG, RASSF3, RBM12B, RBM17, RBM25, REEP5, REXO4, RGP1, RIC8B, RIOK2, RMP64, RNF146, RP2, RPP38, RPS6KA1, RPS6KA4, RPUSD4, RRAGA, RTCB, RUNDC1, SAP30L, SCFD1, SCN9A, SDC2, SEC14L1, SEH1L, SEL1L3, SELPLG, SEMA6C, SERINC3, SETD9, SGPL1, SH2B2, SIK3, SIPA1L1, SKI, SKIC8, SLAIN2, SLC19A3, SLC22A13, SLC25A32, SLC25A43, SLC25A44, SLC2A1, SLC31A2, SLC33A2, SLC35A1, SLC39A13, SLC9A1, SLITRK2, SLMAP, SMAP2, SMIM8, SNAI1, SNRPA1, SNX18, SNX19, SOD2, SPATC1, SPINT2, SQLE, SSH3, ST3GAL2, ST3GAL6, STOX1, STX10, STXBP2, SUDS3, SUPT16H, SUPV3L1, SVIL, SYCE1L, SYK, SYNE4, SYNGR2, SYT11, TARS2, TBC1D14, TBCD, TBL1X, TDG, TFCP2, TIAM2, TLR4, TMEM101, TMEM143, TMEM185A, TMEM219, TMEM248, TMEM26, TMEM273, TMEM50B, TMEM53, TNFAIP1, TOM1L1, TOMM40L, TOMM70, TPD52, TRAF6, TRIM28, TRMT44, TSEN34, TSEN54, TSLIG3A, TSPAN17, TTLL11, TUBD1, TUFT1, TUT7, TXNRD2, UBA1, UBE2H, UBN1, UBQLN1, ULK1, USP10, USP39, UTP18, UTP4, VAMP3, VSTM1, WARS2, WDR18, WDR3, WDR54, WDR74, WWTR1, XKR8, XPC, XPO6, XXYLT1, YPEL5, YWHAG, ZBED8, ZBTB16, ZCCHC8, ZDHHC16, ZDHHC5, ZFP69, ZNF211, ZNF214, ZNF250, ZNF300, ZNF333, ZNF432, ZNF646, ZNF777, ZNF830, ZRANB3, ZSWIM6

Column: mmc7.xlsx-TableS6-Unnamed_53
Caption: We performed MEGENA on the transcriptomic data corresponding to each sex (Tables S5 and **S6**)  Table S6. Male ferrets: MEGENA network module composition, related to Figure 4
Genes (193): ABAT, ABHD10, ABHD18, ABR, ADGRE3, ADO, AIF1, ANAPC10, ANO9, APOA2, AR, ARAP1, ARF3, ARHGEF25, ARL8A, ASH2L, ATP6V0B, ATP8B2, ATP8B4, BATF, BAX, BEND3, BEX4, BICDL2, C1RL, C6orf136, CCDC102B, CCDC146, CD48, CD68, CDAN1, CEP97, CHFR, CHKA, CHMP2A, CIB1, CLASP1, CLTA, COG4, CRADD, CREB3, CTNS, CYP17A1, DAGLB, DEPDC5, DIS3L2, DNHD1, E2F6, EIF2B1, EIF4EBP2, ELOVL1, ERICH1, ESM1, ESRRA, EXD2, FAM76A, FANCA, FANCC, FGD3, FN1, GEMIN4, GFI1B, GINM1, GLTP, GPATCH1, GPN1, HDAC5, HDAC7, HDLBP, HEXB, HIBADH, HTATSF1, IKBIP, IKZF4, IL10, IL1B, ISYNA1, JMJD7, KCTD9, KHK, KIAA0930, KIZ, LANCL2, LCMT1, LEPROT, LPAR2, LPCAT4, LRPAP1, LRRC25, LRRC4, LSG1, MBIP, MEFV, MFSD11, MLLT10, MTA2, MTMR1, MYO1F, NAF1, NAIF1, NCKIPSD, NDRG2, NDUFAF7, NFATC2IP, NFKB2, NINJ1, NIPSNAP2, NPAT, NUCLEOLIN, NUDT18, NUP160, OSBPL2, OTUB2, PC, PDCD7, PDE9A, PEF1, PGM3, PHKA1, PHLPP2, PIAS2, PIGZ, PIK3C2B, PIK3R4, PLA2G15, PLEKHG3, PLIN2, PPME1, PPP1R12C, PRDM10, PSAP, PTPRS, PXMP2, PXYLP1, QKI, RASGRP4, RHPN2, RIPOR3, RNF214, RPP40, RSL1D1, RTN2, RWDD3, SCAI, SEPHS1, SESN3, SEZ6L2, SLC16A13, SLC17A5, SLC19A2, SLC39A10, SLC39A2, SLC66A1, SNF8, SNX25, SNX33, SPG21, STRC, TADA2A, TBC1D2, TDP1, TDRKH, TG, TGIF2-RAB5IF, THEMIS2, TMEM235, TPP1, TRIM24, TRMT1L, TSLIG1, UBAP1, UBQLN2, VCPKMT, VTI1B, VWA8, YPEL3, ZBED4, ZBTB12, ZBTB14, ZCCHC3, ZEB2, ZFHX3, ZMYND19, ZNF182, ZNF354B, ZNF425, ZNF45, ZNF599, ZNF608, ZNF689, ZNF827, ZPR1, ZSCAN26

Column: mmc7.xlsx-TableS6-Unnamed_54
Caption: We performed MEGENA on the transcriptomic data corresponding to each sex (Tables S5 and **S6**)  Table S6. Male ferrets: MEGENA network module composition, related to Figure 4
Genes (209): ACAD10, ACP3, ACSL4, ACTR2, ADSS1, AKAP13, ALDH16A1, ARF5, ARHGEF19, ARID3B, ARIH1, ARPC5, ASAP1, ATP6V0A1, BABAM2, BACH1, BCS1L, BLTP3B, BMPR2, BUD31, C9orf43, CAB39, CAP1, CBY1, CD58, CDCA5, CDK4, CERT1, CFAP36, CIAO3, CKMT2, COMMD4, COPS7B, CPEB4, CRELD1, CREM, CSAD, CSNK1A1, CTNNB1, CZIB, DALRD3, DARS2, DENND5A, DHODH, DNAH11, DNAJC11, DOCK5, DUSP28, DXO, E2F3, ECSIT, EIF2B4, EXOSC7, F5, F8, FAM91A1, FBXL12, FRYL, GAREM2, GCSH, GLOD4, GLRX, GNAQ, GNL1, GPKOW, GPN3, GPR107, GRWD1, GTF3A, HHEX, HIPK3, IFT52, IGFLR1, ILK, ILKAP, INTS11, INTS9, IQGAP1, KAT6A, LBHD1, LEPR, LIMK2, LMBRD2, LRRC14, LRRK2, LTF, MAML1, MAN1A2, MAPK7, MARCHF6, MCAT, MCPH1, MED22, MED24, MEGF9, METTL26, MICU1, MIEF2, MILR1, MMAB, MOCOS, MRM1, MRPL21, MRPL40, MRPS25, MRPS5, MSRA, MTMR3, MUTYH, MXD1, MXI1, MYL11, NAA40, NBR1, NCAPH2, NCOR1, NDUFAF1, NOTCH2, NT5C2, NUMB, NUMBL, NXN, OAT, OR51E2, PAG1, PAK1, PCOLCE, PCYOX1L, PFN2, PIAS1, PICALM, PIN4, PLEK, PPIP5K1, PRDX6, PRKCB, PRR3, QTMAN, R3HCC1, RAB43, RAB5A, RABEPK, RB1, RBM47, RC3H2, RCOR1, REC114, REPS2, RFFL, RING1, RNF19A, RNF24, RNF25, RNF40, RPAP1, RPS6KA2, RPUSD1, SAMM50, SCEL, SCUBE2, SEC24C, SERPINB1, SERPINF2, SH2B3, SKAP2, SLC30A7, SLC6A6, SORL1, SPOPL, SRPRA, SRSF4, ST6GALNAC2, STARD7, STK10, STOM, STXBP5, SUFU, SUSD6, SYTL3, TARBP2, TBC1D15, TGOLN2, TIMM21, TIMM50, TMC5, TMEM126B, TMEM154, TRAF4, TRIM11, TSPAN31, TSPAN8, TTC19, TTL, UBFD1, UBR3, UBR5, UCN, WDFY3, WDR6, WLS, WWP2, YIPF2, YTHDF3, ZC3H12C, ZC3HC1, ZFYVE27, ZHX1, ZNF217, ZNF622

Column: mmc7.xlsx-TableS6-Unnamed_55
Caption: We performed MEGENA on the transcriptomic data corresponding to each sex (Tables S5 and **S6**)  Table S6. Male ferrets: MEGENA network module composition, related to Figure 4
Genes (85): ABCG4, ABHD3, ACOT4, ACSL5, ADAM15, ANO6, APMAP, ATP2A2, BPI, BTG2, C11orf52, CALR, CDK20, CDK5RAP2, CDKN1B, CEP131, CERCAM, CIAO2A, CLMP, CMKLR1, CNTLN, COL27A1, CPVL, CTSZ, CTTNBP2NL, DHRS11, DNAJC27, DNMT3B, EFNA4, EPB41L3, EPHA2, ERO1A, FAM20B, GPR132, GPR31, HEATR5A, HMOX1, ING1, KDM5B, LRP8, LYZ, M6PR, MAFB, MAL, MATK, MYORG, NAGK, NAV1, NPC2, NR1H3, NUP35, PADI2, PLK2, PLXNA4, PPIF, PRADC1, PTPRO, PYCARD, QNG1, RBM34, RETREG3, RTTN, SDHA, SEMA3C, SNX1, SNX7, SPMIP6, SPRED1, ST3GAL5, SWSAP1, SYNDIG1L, TIMM29, TM9SF4, TMEM181, TMEM51, TRAPPC6B, TTC29, TULP4, VPS35L, ZNF227, ZNF285, ZNF385A, ZNF555, ZNF570, ZNF630

Column: mmc7.xlsx-TableS6-Unnamed_56
Caption: We performed MEGENA on the transcriptomic data corresponding to each sex (Tables S5 and **S6**)  Table S6. Male ferrets: MEGENA network module composition, related to Figure 4
Genes (71): ABHD12B, ARID3A, ASTE1, BMS1, CACFD1, CCDC14, CHST12, CNDP2, DDX21, DDX31, DLST, EPCAM, FASTKD2, FES, GEMIN2, GNL3, GSN, HARBI1, HEY2, INPP5K, LATS2, MED1, METTL16, MYH10, NAA25, NOB1, NOC3L, NOLC1, NUFIP1, PFKFB3, PFKFB4, PGD, POC5, PPP1R3D, PRKACA, PTPRR, PUM3, PUS3, RAB11FIP5, RAPGEF5, RCN1, RGS7BP, RIOK1, RXRA, SERPINE2, SF3B3, SLC2A12, SLC36A1, SLC8B1, TGFBR3, THG1L, TIMP2, TLCD3A, TMEM242, TOM1, TRA2B, TRIM4, TRPM2, TRPV4, TTC5, TYW5, UBE2E2, UNC5A, UTP20, VSIR, WDR43, ZBTB34, ZFP1, ZNF287, ZNF566, ZNHIT6

Column: mmc7.xlsx-TableS6-Unnamed_57
Caption: We performed MEGENA on the transcriptomic data corresponding to each sex (Tables S5 and **S6**)  Table S6. Male ferrets: MEGENA network module composition, related to Figure 4
Genes (71): ARFIP1, ARMC5, CABIN1, CARS2, CCDC47, CCPG1, CDC50A, CDR2L, CHMP2B, CUL3, DDX54, DTWD1, EDEM3, ERGIC2, ETF1, EXOC5, FBXO9, FOXN2, FUZ, GLT8D2, HAPSTR1, HERC4, HNRNPK, IBTK, ITCH, JAK3, KCMF1, LRRC45, MRPL38, MYH14, MYH7B, NKAPD1, NOC2L, OSGIN2, PALS1, PGAP6, PHF3, PHGDH, PLPP7, POLL, PPIG, PPM1D, PPP4R2, PPP5C, RAB8B, RAD21, RB1CC1, RIBC2, SAMD10, SENP7, SLC25A35, SLC35A5, SLC75A1, SS18L1, STK17B, STK38L, TDRP, TGFBRAP1, THRA, TIMCC, TMEM102, TMEM201, TXNDC9, UBE2V2, UBXN2B, VARS1, WAPL, YIPF5, ZDHHC6, ZFP90, ZNF408

Column: mmc7.xlsx-TableS6-Unnamed_58
Caption: We performed MEGENA on the transcriptomic data corresponding to each sex (Tables S5 and **S6**)  Table S6. Male ferrets: MEGENA network module composition, related to Figure 4
Genes (96): ABHD5, ABTB3, ACAD8, ACAD9, ADORA2A, AKAP1, ALG12, ALKBH5, APOL6, APTX, ARAP3, ARSG, ATF5, BICRA, C5AR2, CAMKK1, CAPN1, CCNJL, CD300LB, CFAP57, CLEC4D, CLEC4E, COLQ, CRISPLD2, CTDSP1, CTSA, CTSC, CXCL14, CYP2J2, DBF4B, DEF8, DHH, DOK3, EEPD1, FAM120B, FRMD4A, GRK6, HABP4, HPN, ICA1L, ICMT, IFI30, IFNGR1, IGF2R, KBTBD8, KCTD18, KIF9, KMT5A, LKAAEAR1, LRRC8A, MAP2K3, MIIP, NFATC1, NLRP1, NR6A1, OCIAD1, OTULIN, PANX2, PLAUR, PLCB2, POFUT3, POLR3C, PRPSAP1, PTGS2, RAB24, RGL2, RGS2, RNASEL, RNF212, RPF2, RTCA, RUNX3, SCN1B, SEC14L4, SIPA1, SLC13A4, SLC40A1, SMUG1, SNRNP35, SP7, SREBF1, SYNE3, TAPT1, TBX6, TBXAS1, TEP1, TFEB, TGFBR1, TMEM144, TREM1, VPS26B, WDR19, ZACN, ZDHHC18, ZFYVE1, ZNF629

Column: mmc7.xlsx-TableS6-Unnamed_59
Caption: We performed MEGENA on the transcriptomic data corresponding to each sex (Tables S5 and **S6**)  Table S6. Male ferrets: MEGENA network module composition, related to Figure 4
Genes (63): ACBD6, ADAM17, AP4B1, BAZ2A, BCLAF3, CLPTM1, CREBBP, CRK, DCTN4, EEF1AKMT1, EP300, EPB41L4A, EPG5, FAM193A, GGNBP2, GIT2, GLRX3, IQSEC1, LEO1, LPP, LYRM4, MBTPS2, MCCC2, MCEE, MTX2, NANS, NECAP1, NFKBID, NUFIP2, NUP37, NUTF2, PARP2, PATL1, PDXDC1, PHF12, PIP5K1A, PLAGL2, POLE3, POLR1H, POLR2H, POLR3GL, POP7, PREP, RALGPS1, RNF111, SLBP, SLC2A13, SMCR8, SNRNP40, SP2, SYAP1, TOB1, TRMT11, TRUB2, TSEN15, UBR4, UMPS, UNC119B, UPF1, USP22, WDFY2, WSB1, ZNF407

Column: mmc7.xlsx-TableS6-Unnamed_60
Caption: We performed MEGENA on the transcriptomic data corresponding to each sex (Tables S5 and **S6**)  Table S6. Male ferrets: MEGENA network module composition, related to Figure 4
Genes (95): ABHD14A, AFG2B, AIRIM, ANKRD10, B4GAT1, BEX3, BPIFC, C19orf47, CA9, CADM4, CCDC136, CGREF1, CHST10, COBL, COQ6, CPT1C, CRY2, CTCF, CXXC5, CYTH1, DDB2, DDI2, DHX57, EIF4E3, ELMOD3, ESYT1, EXOSC2, F12, FMNL3, FRS3, GALNT12, GCNT1, GCNT3, GGA2, GPC3, GPR157, GRAPL, HACD4, HARS1, HAUS5, HES1, IFT122, IQCN, KLC1, KLHDC3, LAMP2, LZTS2, MTPN, NKIRAS2, NONO, NOP14, ODF2, OSBPL11, OXSM, PHACTR1, PHF13, PIK3R6, POC1A, PTPRJ, QRICH1, RAB1A, RAC1, RAC3, RND3, RNF8, RRP12, SAMD1, SCARF1, SCN4A, SEMA5A, SIRT4, SLAMF9, SLC27A4, SLC4A11, SLC67A2, SLC6A3, SNX29, SOAT1, SPSB2, TAMALIN, TAMM41, TESK1, TFG, TLN2, TMEM39B, TRAF3IP3, UBTF, USP4, VMP1, ZFP3, ZHX3, ZNF185, ZNF207, ZNF235, ZNF395

Column: mmc7.xlsx-TableS6-Unnamed_61
Caption: We performed MEGENA on the transcriptomic data corresponding to each sex (Tables S5 and **S6**)  Table S6. Male ferrets: MEGENA network module composition, related to Figure 4
Genes (66): ACAT1, ACTA2, ALG5, ANKRD37, ARHGEF3, ATP23, BRMS1, CATSPER2, CEBPG, CEP104, CFAP70, CIPC, COX10, DAXX, DCUN1D2, DDB1, DHX16, DNAJC18, DYSF, ERG28, FOXO4, GMPR2, GPANK1, IKZF1, IL2RG, ING4, KDM2A, KIF24, KLC4, KLHL8, LETM1, LRRC58, MAU2, MBD1, MED18, MYBPHL, NAB1, NKIRAS1, NR1I3, NRDE2, NRF1, NUCKS1, ORMDL2, OSBP, PAF1, PHF1, PHF23, PI4KB, PKN3, PPL, PRKRIP1, PRR14, RBBP5, RTEL1, SBDS, SLC4A9, SLC7A6OS, SUPT6H, TMUB2, TOP3A, TSPAN13, USP45, VAV1, VRK3, WDR70, ZNF184

Column: mmc7.xlsx-TableS6-Unnamed_62
Caption: We performed MEGENA on the transcriptomic data corresponding to each sex (Tables S5 and **S6**)  Table S6. Male ferrets: MEGENA network module composition, related to Figure 4
Genes (59): ARF4, ARRDC4, ATP1B3, ATP6V1G1, C12orf71, CDH1, CDK10, COMMD7, COMMD8, DNAH10, EGFL8, EMC4, EMC7, ENSA, FRG1, GOLGA7, GRIN3B, HDAC2, IFT172, KATNAL1, KCNC3, LAPTM4A, LDB1, LPIN3, MAN2C1, MAP3K14, MET, MGRN1, MYO1G, NELFA, NICN1, NPR2, NUBP2, OPTN, PCNT, PKP3, PPM1J, PRX, PSMA5, PSMB2, PSMG2, R3HCC1L, RBM18, RIPOR1, RPAIN, SAR1A, SCYL2, SH3GLB1, SLC16A4, SLC25A41, SNRNP27, SNX8, SPON1, TCFL5, TEPSIN, TMEM39A, UGP2, WASL, WRAP73

Column: mmc7.xlsx-TableS6-Unnamed_63
Caption: We performed MEGENA on the transcriptomic data corresponding to each sex (Tables S5 and **S6**)  Table S6. Male ferrets: MEGENA network module composition, related to Figure 4
Genes (87): ABCC10, ACTL6A, ADD1, ADH5, AMBRA1, ANKDD1A, ANKRD11, ANKRD46, APOM, ARRB2, ATG2A, ATIC, ATXN2, BCKDHB, BORA, BRPF1, CEP63, CHMP1A, CHPF2, CLNS1A, CMSS1, COQ5, CRTC2, DENND3, DVL3, EED, EXOSC9, FARSB, FBXL20, FCHSD1, FMNL1, FRAT2, GAK, GOLT1B, GPR18, HMGN3, HNRNPD, HSCB, KAT5, KATNA1, KCTD12, KIAA1143, KIFBP, LBR, LRWD1, MGME1, MIEF1, MON1B, MRPL22, MSH3, MYO9B, NBEAL2, NIFK, NOP58, PIK3CD, POLR1F, PRPSAP2, RALA, RAP1GAP2, REPS1, RNF166, RNF34, RPIA, RPP30, RREB1, RRP15, SAMD4B, SLC10A3, SRL, SYNCRIP, TADA2B, TASP1, TECPR1, TFB2M, TMEM126A, TMEM129, TMEM186, TMEM260, TMEM63B, TNRC18, TUBGCP2, UBXN8, VPS37B, VPS37C, VRK2, WDTC1, ZNF414

Column: mmc7.xlsx-TableS6-Unnamed_64
Caption: We performed MEGENA on the transcriptomic data corresponding to each sex (Tables S5 and **S6**)  Table S6. Male ferrets: MEGENA network module composition, related to Figure 4
Genes (27): AGO4, APIP, B4GALT5, BMP2K, COPRS, COX15, CREB1, DIP2B, DUSP14, FAR1, FOXO3, HECA, LCOR, MAP2K5, MAP3K2, MED13L, MRPL44, SEL1L, SNRK, SP1, SSH2, TBC1D19, TBC1D5, TNRC6B, WASHC4, WIPF2, XPR1

Column: mmc7.xlsx-TableS6-Unnamed_65
Caption: We performed MEGENA on the transcriptomic data corresponding to each sex (Tables S5 and **S6**)  Table S6. Male ferrets: MEGENA network module composition, related to Figure 4
Genes (48): ADIPOR2, ALG11, APPBP2, ASB8, ATF2, ATP11C, AXDND1, BAZ2B, CLTC, DAP3, DNAJC13, DYRK1A, ERBIN, EXOC8, G3BP2, G6PC3, GALNT10, HCFC2, HEMK1, HERC1, INTS6, KDM5A, KPNA3, LSM14A, MFAP3, NFKBIL1, PJA2, PPHLN1, PPP4R3B, RAB21, RAPGEF2, RPL26L1, SAV1, SHOC2, SLC39A9, SLC7A11, SPTY2D1, STAM, SYNE1, TIMM17B, TM9SF3, TMUB1, TRAPPC8, TRMT10A, TTC17, TTC39B, ZNF322, ZNF358

Column: mmc7.xlsx-TableS6-Unnamed_66
Caption: We performed MEGENA on the transcriptomic data corresponding to each sex (Tables S5 and **S6**)  Table S6. Male ferrets: MEGENA network module composition, related to Figure 4
Genes (30): AAK1, CARMIL1, CERS6, CYFIP2, FOXJ2, GPLD1, IGSF22, IL32, ITGAD, KDM1B, KDM7A, KIAA0319, KIAA0513, KIF3B, LDLRAD3, MAP3K3, MAP7D3, NCKAP1L, NF1, PADI6, PDIA5, PIK3CG, RCSD1, RNF149, SASH3, SECISBP2L, SSH1, STAT6, STRA8, TBC1D8

Column: mmc7.xlsx-TableS6-Unnamed_67
Caption: We performed MEGENA on the transcriptomic data corresponding to each sex (Tables S5 and **S6**)  Table S6. Male ferrets: MEGENA network module composition, related to Figure 4
Genes (35): AARSD1, AKIP1, ANKRD44, ARFGAP1, ARNT, ASB7, CBL, CYP7A1, DDX17, ERCC1, EYA3, LIN54, MAP3K7, MLX, MRPS18A, MTF2, NFAT5, NME6, PDS5B, PDZD11, PRKD3, REST, ROCK2, RPS19BP1, SENP1, SLC12A6, SLC35E1, SNX27, TMEM263, TMX3, UBE4A, VPS8, WASF2, ZBTB41, ZFYVE16

Column: mmc7.xlsx-TableS6-Unnamed_68
Caption: We performed MEGENA on the transcriptomic data corresponding to each sex (Tables S5 and **S6**)  Table S6. Male ferrets: MEGENA network module composition, related to Figure 4
Genes (10): ACADS, ARID4A, CLCN3, KATNBL1, MFN1, MIER3, SLTM, TPR, USP47, ZC3H13

Column: mmc7.xlsx-TableS6-Unnamed_69
Caption: We performed MEGENA on the transcriptomic data corresponding to each sex (Tables S5 and **S6**)  Table S6. Male ferrets: MEGENA network module composition, related to Figure 4
Genes (22): AAMDC, ABCB6, CABLES2, CFDP1, CMC2, EIF3K, KIFAP3, MRPS6, NHEJ1, NUP210L, PIP4K2B, RPL19, RPL27, RPL35A, RPL36A-HNRNPH2, RPLP0, RPLP1, RPS11, RPS17, RPS7, RPS8, USE1

Column: mmc7.xlsx-TableS6-Unnamed_71
Caption: We performed MEGENA on the transcriptomic data corresponding to each sex (Tables S5 and **S6**)  Table S6. Male ferrets: MEGENA network module composition, related to Figure 4
Genes (207): AAR2, AARS1, AASDHPPT, AATF, ABT1, ACP5, AFG2A, ANKRD13C, ANXA6, ATG7, AVL9, BTF3, BUD23, C12orf43, C1orf174, C8orf33, C9orf85, CCDC91, CCR8, CCT4, CCT5, CFAP418, CHCHD6, CLCN7, COMMD1, COPS6, CYP4V2, DCTN3, DCUN1D5, DDX10, DDX47, DMAC1, DNAJC19, DNAJC21, DOHH, DPM3, DPY30, DTD1, DYNC1LI2, EBAG9, EEF1B2, EEF1G, EIF3D, EIF3E, EIF3H, EIF3I, EIF3L, EIF4A3, EIF4B, ELOA, ELP4, FAF2, FAM162A, FBXL4, FSTL1, GDPGP1, GEMIN7, GKAP1, GLO1, HDDC3, HDHD3, HELZ, HINT2, HNRNPA0, HSPA4, IGBP1, ILF2, IRAK2, IRF2BP1, ISOC1, KLC3, LDHB, LHPP, LRFN3, LSM2, LSM4, LSM5, LSM8, MAP7, MAPK1IP1L, MBD5, MED30, METAP1, MIF, MNT, MOB2, MORF4L1, MOSPD1, MRPL11, MRPL45, MRPL50, MRPL57, MRPS22, MRPS26, MRPS28, MRPS34, MRPS7, MSRB3, NARS2, NDUFC1, NGDN, NOP53, NPM3, NT5C, NUDC, NUP43, NXT1, PAQR8, PARK7, PCK2, PDCD2, PDCD5, PDCL3, PDE4A, PFDN4, PHB2, PICK1, PIP4K2C, PITPNB, PKNOX1, PLTP, POFUT4, POLR3H, PPP1R8, PSMC4, PSMG3, PTCD2, PTPRCAP, PTRH2, PUF60, RARRES1, RBIS, RBM15B, RBM33, RPA2, RPA3, RPL10A, RPL13A, RPL15, RPL22L1, RPL23, RPL24, RPL26, RPL27A, RPL3, RPL32, RPL7A, RPL7L1, RPLP2, RPS12, RPS16, RPS18, RPS23, RPS27A, RPS3, RPS3A, RUVBL2, RWDD2B, RWDD4, SAAL1, SCOC, SERBP1, SERGEF, SF3A3, SF3B5, SF3B6, SGTA, SLC25A17, SLC35E2B, SLC7A5, SMARCB1, SMG9, SMIM26, SNRPN, SRARP, SSBP1, SUPT3H, SURF1, TARS1, TBCCD1, TEX30, THAP10, TIMM13, TIMM22, TMEM69, TOMM7, TPRKB, TRMT112, TSR2, TSR3, TTC32, TXNL4A, TYSND1, UBE2N, UXT, VAPB, VDAC2, VMA12, WBP1L, XRCC2, ZBTB49, ZCCHC17, ZNF32, ZNF653, ZNF71, ZNF75D, ZNHIT3

Column: mmc7.xlsx-TableS6-Unnamed_72
Caption: We performed MEGENA on the transcriptomic data corresponding to each sex (Tables S5 and **S6**)  Table S6. Male ferrets: MEGENA network module composition, related to Figure 4
Genes (219): ABCC6, ABTB1, ACADSB, ACKR5, ACTG1, ACTN2, ADI1, AGER, AKAP6, AMDHD1, ARHGAP25, ARL6IP5, ARRB1, ARSL, ASB6, ATP2C2, B2M, BCAM, BCL2L10, BSG, CASR, CBLC, CCL14, CCN2, CCNG1, CD151, CD302, CD36, CD46, CD55, CD9, CDC42BPB, CES2, CFAP251, CFL1, CIMAP1D, CLEC9A, CLU, COL4A2, COLGALT1, COPZ2, COXFA4, CPT1A, CST3, CSTB, CUX1, DBI, DEGS1, DENND2B, DGKQ, DHX15, DRD2, DRG1, DRP2, DUSP10, DYNLRB1, EFCAB8, EFHC2, EHD3, EML2, ENG, EXOC2, F2RL3, FADS1, FAT1, FBLN2, FBXO6, FBXW8, FERMT3, FHL1, FLNA, FLT1, FXYD4, GAB3, GABARAPL1, GABBR2, GALNT1, GCHFR, GDE1, GIPC3, GJA5, GM2A, GNAS, GP1BA, GP1BB, GPD1L, GPM6B, GPRC5B, GRB2, GRID2IP, GTPBP1, H2AC18, HAPLN1, HK1, HOGA1, HPSE, HSD17B14, HSD17B7, IFT20, INF2, INPP5A, IQCK, ISCU, ITGA2B, ITGB1, ITGB1BP2, ITGB5, LIMK1, LRRC8B, MAD2L2, MAF1, MEIS1, METTL8, MFSD2B, MGST3, MICAL1, MMP19, MMRN1, MOGS, MPIG6B, MYL12A, MYL6B, MYL9, MYO1D, NCBP2L, NDFIP1, NFYA, NIBAN2, NPAS4, NR1D1, NT5C3B, NUDT7, P2RX1, PBX1, PCYT1B, PDGFD, PDK4, PEX12, PKP2, PLA2G5, PLEKHA4, PLXNB3, POC1B, PODXL2, PPBP, PPM1E, PPP1R16A, PRKAA1, PRKAR1B, PRKAR2B, PTGIR, PTGR1, PTPRN2, PYGM, RAB11B, RAB38, RAB3GAP1, RAMP1, RARRES2, RBPMS2, REEP2, REM1, REM2, RHEB, RILPL2, RNF7, RTRAF, RXFP1, S100A6, SACK1A, SCP2, SDF4, SEC61G, SERPINH1, SFMBT2, SH3KBP1, SIAE, SLC25A20, SLC25A33, SLC4A1AP, SLC67A1, SLCO2A1, SLITRK6, SMAGP, SMTN, SOD3, SORT1, SPNS3, SRPK2, SRSF12, ST6GALNAC6, STPG1, STRN4, STYK1, TANGO2, TCN2, TCTA, TGM1, TIMP1, TMED10, TMEM11, TMEM218, TMTC4, TOM1L2, TREML1, TRIM69, TSPAN32, TSPAN9, TTN, UBE2G2, UBE2V1, VSTM2A, VWF, WBP1, WIPI2, WNK4, YBX3, YPEL1, ZER1

Column: mmc7.xlsx-TableS6-Unnamed_73
Caption: We performed MEGENA on the transcriptomic data corresponding to each sex (Tables S5 and **S6**)  Table S6. Male ferrets: MEGENA network module composition, related to Figure 4
Genes (256): ABI2, ABLIM2, ACER2, ACTC1, ACTN1, ADCY6, AK7, AKAP12, ALDH1A2, ALDH1A3, AMOTL1, ANGPT1, ANKMY2, ANKRD33B, APBA1, ARHGAP18, ARHGEF12, ARHGEF28, ARMC9, ART4, ATG9B, ATP2C1, ATP7B, AVIL, BEND7, BNIP1, BPNT2, C1orf21, CACNB4, CALD1, CALM2, CAPN5, CAPN6, CAVIN2, CCDC121, CCDC158, CCDC38, CD109, CD226, CD96, CDC42BPA, CDH5, CDK18, CDKAL1, CDS1, CDS2, CGNL1, CHCHD10, CHDH, CISD2, CLEC1B, CLSTN1, CRACD, DENND2C, DIMT1, DNAAF5, DNM1, DOK2, DST, DSTN, EBPL, ECM1, EEF1A2, EGF, EMC3, EPDR1, ERBB4, ETNK2, ETV5, EVA1A, EVI5L, EYA2, F11R, F2, F9, FAM111B, FANCD2, FARS2, FBLN1, FBN1, FBXO17, FBXO27, FBXO34, FGF1, FHOD1, FHOD3, FMN1, FRK, GAS2L1, GNAZ, GNG11, GP6, GP9, GPNMB, GRAP2, GSTM3, GUCY1A1, GUCY1B1, HDC, HEPHL1, HLF, HS3ST1, HTR2A, HYDIN, IFTAP, IGF1, IRAG1, IRAK1BP1, ITGA6, JAM3, KCNAB1, KCNJ5, KCNMB1, KIF17, KIF2A, KREMEN1, KRT78, LGALSL, LHFPL2, LIMA1, LIMS1, LMTK1, LPAR1, LRRC8D, LRRFIP2, MAP1A, MAP3K19, MAPK6, MAST4, MCFD2, MCTP1, MICU3, MOB1A, MOB3C, MPDZ, MPL, MPRIP, MRPS12, MTFR1, MTHFD2L, MTMR10, MTSS1, MYLK, NAP1L1, NCK2, NCKAP1, NECAB3, NECTIN2, NHERF4, NID1, NIM1K, NINL, NKD1, NOS3, NUDT16, ORMDL3, OXR1, P2RY12, P4HA1, PAIP2B, PCDH9, PDE5A, PDHX, PEBP1, PECAM1, PGBD5, PHF14, PHLDB2, PIK3C2G, PITPNM2, PKIA, PPCDC, PPP1R14A, PRIMPOL, PRKCA, PRKG1, PROS1, PRPH2, PRTFDC1, PTP4A2, PYGB, QSOX1, RAB27B, RAP2A, RASGRP2, RDH16, RGL1, RGS18, RGS6, RORB, RSU1, RUFY2, SCARA3, SEC14L5, SERINC1, SERPINI1, SH3BGR, SH3BGRL2, SH3D19, SIPA1L2, SLC22A16, SLC22A23, SLC25A26, SLC30A9, SLC44A1, SLC6A4, SLCO6A1, SLIT3, SPIRE1, SRC, ST3GAL3, STAU2, STON2, STX18, STX2, SUSD1, SVIP, SYT17, SYTL4, TACC1, TCN1, TDP2, TEK, TENM2, TGFB1I1, THBS1, TIMP3, TLL2, TM4SF1, TMEM40, TNNT2, TPM4, TRAF3, TRPC6, TRPM1, TSFM, TSPAN15, TTC27, TTC7A, TUBA8, TUBB1, UBE3C, UNC45A, UROS, VCL, VPREB3, VSIG10, XK, XPA, ZDHHC19, ZDHHC2, ZDHHC4, ZFAND2A, ZFAND3, ZFR2, ZNF512

Column: mmc7.xlsx-TableS6-Unnamed_74
Caption: We performed MEGENA on the transcriptomic data corresponding to each sex (Tables S5 and **S6**)  Table S6. Male ferrets: MEGENA network module composition, related to Figure 4
Genes (224): AACS, ABCA1, ABCA3, ABCC4, ABCD1, ABCG1, ABHD2, ACOX1, ACP6, ADPRM, ALDH5A1, ANKRD16, APOBR, ARFRP1, ARHGEF2, ARL11, ARMC10, ATL3, ATP6V0E2, ATPAF1, ATXN7L3, BDH2, BIRC3, BYSL, C5orf63, CABLES1, CALCOCO2, CAMLG, CAST, CCND3, CCNY, CD14, CDA, CDC37, CDKN1A, CLK3, COPG2, CPQ, CRLS1, CSRNP1, CTSB, CYB5R1, DAPP1, DENND4B, DGKH, DHX38, DHX40, DHX8, DHX9, DOCK8, DZIP3, EBP, ECD, ENDOV, EOGT, FADD, FAM131A, FAN1, FAS, FBRS, FBXW11, FCER1G, FEZ2, FKBP15, FLOT1, FUT4, GAB2, GCA, GDPD1, GMEB2, GOLPH3L, GORASP2, GPR68, GPRIN1, GPX7, GSDMA, HDAC8, HIVEP3, HLX, HSD17B1, IER2, IFNLR1, IFT46, IFT54, IGFBP7, IL17RB, IL2RA, IL6R, IMMT, INTS10, INTS14, IP6K1, IQCC, IQGAP2, JMJD6, JUNB, KCP, KDSR, KEAP1, KHDRBS1, KLHL25, KXD1, LAMP1, LAMTOR3, LAT2, LCP2, LETMD1, LGMN, LPIN2, LPXN, MAB21L3, MAEA, MAFF, MAFK, MAPRE3, MARCKSL1, METTL25, MISO1, MLNR, MMP12, MPPE1, MRPS9, MSL3, MYH11, NAGLU, NAMPT, NCF1, NDE1, NPHP1, NPRL3, NT5E, NUB1, NUP54, OCIAD2, ORC3, ORC5, OSCP1, PAQR7, PCBP1, PCOLCE2, PDZD2, PHF19, PHF21A, PLA2G12A, PLEKHO1, PNRC1, POGLUT2, POLB, PPP1R7, PPP2R2D, PRIM2, PRKCD, PRMT9, PSMA6, PTK2B, PWWP2B, RAB23, RAB28, RAB5C, RAB8A, RAC2, RAD51D, RANBP9, RASSF5, RBPMS, RELA, RINL, RNF114, RNF125, RNF169, RPP25L, SAXO6, SCARB1, SCNN1A, SEMA7A, SEPTIN8, SH3BP2, SHC1, SLC27A5, SLC35D1, SLC35F6, SLIT1, SLK, SMPD3, SNAP23, SNX9, SPHK2, SPSB1, STRIP1, STX11, SUN1, SVEP1, SZRD1, TAL1, TAOK3, TBC1D13, THYN1, TIRAP, TMCO6, TMEM106A, TMEM38B, TMEM59, TNFAIP2, TNFRSF14, TNFRSF1A, TRIM37, TTC38, TTLL1, TUBB6, TVP23A, UFSP2, UNC93B1, USP35, USP5, VPS26C, WDR45B, WSCD2, YY1, ZC3H12A, ZFAT, ZFP36, ZNF276, ZNF613, ZNF710

Column: mmc7.xlsx-TableS6-Unnamed_75
Caption: We performed MEGENA on the transcriptomic data corresponding to each sex (Tables S5 and **S6**)  Table S6. Male ferrets: MEGENA network module composition, related to Figure 4
Genes (56): ARHGAP15, ARRDC3, BCL7B, C1orf56, CAMSAP1, CCDC171, CDC42BPG, CHPF, CLEC12A, COPA, CYB5R4, DCDC2B, DESI2, DRC4, FCGBP, FLT4, GLI4, GPR87, GUCY2C, HS6ST1, IGSF6, INTS1, ITM2B, KCTD7, MRPS18B, NFRKB, NMNAT1, PARP8, PCBD1, PFKL, PKD1, POLD1, PPM1N, PSEN1, PTBP1, SHPK, SLC4A2, SMARCAL1, SPTAN1, SRRT, STIM1, TAB2, TBPL1, TMBIM6, TMEM50A, TOMM40, TRPV2, TSC22D3, TSHZ1, TTLL12, TUBG2, TXNIP, UBALD1, VTI1A, ZC2HC1C, ZSCAN2
